Paper: PMC12381348
Source: Rummagene, which extracts columns of genes from supplementary tables. Genes are given as human symbols even where the study used another organism, and not in the table's order.

Column: 12672_2025_3481_MOESM2_ESM.xlsx-Table_S1-Unnamed_1
Genes (37): CD3D, RPL3, CD7, BTG1, EVL, RAC2, PTPRC, RPS27, TSC22D3, SARAF, PLAAT4, ANXA1, GZMM, PRF1, GZMK, LEPROTL1, RPL34, SRGN, CD3E, CXCR4, IL7R, CD69, CALM1, HCST, KLRB1, EEF1D, ARHGDIB, CCL5, DUSP2, CTSW, CST7, RPS3, IFITM1, ZFP36L2, NKG7, TXNIP, RPS15A

Column: 12672_2025_3481_MOESM2_ESM.xlsx-Table_S1-Unnamed_2
Genes (38): HLA-DPB1, PSAP, GRN, FTL, CPVL, SELENOP, MS4A6A, MS4A7, FCER1G, HLA-DRB1, GLUL, CTSB, C1QA, FTH1, HLA-DRB5, CD5L, FCGR3A, C1QC, MARCO, SAT1, CD74, LGMN, TYROBP, CFD, HLA-DPA1, CCL4, MT2A, NPC2, CD68, AIF1, C1QB, VIM, HLA-DRA, FCGRT, PDK4, HSPA1A, SLC40A1, CST3

Column: 12672_2025_3481_MOESM2_ESM.xlsx-Table_S1-Unnamed_3
Genes (37): BATF, FXYD5, CORO1A, CD2, LDHB, SPOCK2, TIGIT, PFN1, UCP2, S100A4, HLA-A, LCK, DUSP4, CD27, ITM2A, GAPDH, CD7, PGAM1, CARD16, LSP1, LIMD2, PKM, IL32, CD3D, SOD1, CORO1B, CD3E, SH3BGRL3, ARID5B, ICOS, TNFRSF18, RAC2, ARL6IP5, ARHGDIB, SIRPG, LTB, TNFRSF4

Column: 12672_2025_3481_MOESM2_ESM.xlsx-Table_S1-Unnamed_4
Genes (38): SERPINC1, VTN, RBP4, APOA2, CYB5A, GSTA1, AGT, FGB, APOC1, APOA1, PRDX6, FTL, UQCRQ, CLU, APCS, AKR1B10, SELENOP, TMEM176B, FN1, TTR, SERPINA1, TF, APOE, MPC2, FGA, EPHX1, TMEM176A, APOC3, TXN, FGG, PTGR1, APOH, SQSTM1, MGST1, IGFBP1, HP, AMBP, RARRES2

Column: 12672_2025_3481_MOESM2_ESM.xlsx-Table_S1-Unnamed_5
Genes (35): HLA-DRB1, RPS5, CD79B, CD19, CD79A, CD55, BANK1, HLA-DRB5, IRF8, LAPTM5, VPREB3, CD83, NCF1, HLA-DMA, LIMD2, BLK, RPL8, MS4A1, TCL1A, SYNGR2, RPL18A, HLA-DRA, SMIM14, HLA-DPB1, CD52, HLA-DQB1, CCR7, HLA-DQA1, EZR, CD74, HLA-DPA1, LTB, RPS8, HLA-DQA2, CD37

Column: 12672_2025_3481_MOESM2_ESM.xlsx-Table_S1-Unnamed_6
Genes (38): HLA-DRB1, COTL1, HLA-DPA1, SAT1, TYROBP, HLA-DQA1, AREG, HLA-DMA, GSTP1, FTH1, CD74, GSN, HLA-DRB5, AIF1, LGALS2, FCGR2B, FCER1G, CD83, HLA-DPB1, LYZ, RGS10, GRN, VIM, FOS, NAPSA, PLAUR, SGK1, CXCL16, CD1E, HLA-DQB1, CST3, RGS2, HLA-DQA2, CD1C, CPVL, IL1R2, C1orf162, HLA-DRA

Column: 12672_2025_3481_MOESM2_ESM.xlsx-Table_S1-Unnamed_7
Genes (10): DNAJB1, CST3, HLA-DPA1, HSPA1B, HLA-DPB1, CCL4, HSPA1A, HLA-DRA, CD74, HLA-DRB1

Column: 12672_2025_3481_MOESM2_ESM.xlsx-Table_S1-Unnamed_8
Genes (6): BTG1, CST7, CD3D, CD3E, CCL5, GZMK

Column: 12672_2025_3481_MOESM2_ESM.xlsx-Table_S1-Unnamed_9
Genes (38): FCN1, S100A8, GRN, LST1, BCL2A1, IER3, HLA-DQA1, SERPINA1, FTH1, HLA-DRA, CD74, HLA-DPB1, CTSB, IL1B, PSAP, C1orf162, FCER1G, FTL, SAT1, HLA-DPA1, AREG, G0S2, LYZ, PLAUR, S100A9, CD68, TYROBP, NPC2, CTSS, S100A6, COTL1, S100A11, CST3, HLA-DRB1, C5AR1, HLA-DRB5, HLA-DQB1, AIF1

Column: 12672_2025_3481_MOESM2_ESM.xlsx-Table_S1-Unnamed_10
Genes (25): H1-4, CKS1B, CDK1, ACTB, CDKN3, H2AZ1, HLA-DRA, CDC20, TYMS, HMGB2, HMGB1, TUBB, TPX2, NUSAP1, HMGN2, PTTG1, UBE2C, STMN1, H4C3, H2AZ2, GAPDH, MKI67, TMPO, CALM3, TUBA1B

Column: 12672_2025_3481_MOESM2_ESM.xlsx-Table_S1-Unnamed_12
Genes (38): C1QC, MS4A7, FCGR3A, MARCO, SELENOP, AIF1, CD68, SLC40A1, FOLR2, CPVL, GLUL, CD5L, MRC1, LYVE1, PDK4, CTSB, C1QA, HMOX1, FCER1G, CD74, MS4A6A, FTL, CST3, CFP, CETP, NPC2, C1QB, VCAM1, HLA-DPA1, LIPA, PSAP, FCGRT, HLA-DRB1, MT2A, GRN, TYROBP, HLA-DRA, CFD

Column: 12672_2025_3481_MOESM2_ESM.xlsx-Table_S1-Unnamed_13
Genes (37): PLPP3, APP, CD36, MT2A, IFI27, SELENOP, RAMP2, FCN3, ENG, AKAP12, DNASE1L3, HYAL2, CLEC1B, IL33, TIMP1, PDK4, ACP5, IFITM3, IGFBP7, A2M, EGFL7, CTSL, CRHBP, CST3, RNASE1, GNG11, FCGR2B, FCGRT, RAMP3, SPARC, FCN2, ID1, CD74, ID3, IGFBP4, CAVIN2, TCIM

Column: 12672_2025_3481_MOESM2_ESM.xlsx-Table_S1-Unnamed_15
Genes (36): GNG11, FKBP1A, SPARC, TM4SF1, IFITM3, RAMP2, CLDN5, IGFBP4, CAV1, VIM, CRIP2, RNASE1, LDB2, APP, MGP, HSPG2, IGFBP7, ID1, PLVAP, AQP1, CLEC14A, ID3, NHERF2, PECAM1, A2M, CST3, EGFL7, PDLIM1, PRSS23, IFI27, PLPP1, SPARCL1, CAVIN2, NPDC1, HYAL2, CD9

Column: 12672_2025_3481_MOESM2_ESM.xlsx-Table_S1-Unnamed_16
Genes (20): CD74, CST3, DNAJB1, TYROBP, SELENOP, C1QA, CCL4, HLA-DRB1, HLA-DPB1, HSPA1B, C1QC, FTL, HLA-DPA1, FCER1G, HLA-DRA, HSPA1A, CTSB, CD5L, C1QB, CD68

Column: 12672_2025_3481_MOESM2_ESM.xlsx-Table_S1-Unnamed_17
Genes (38): GSTP1, ATF3, SERPINA1, CXCL6, SERPING1, TM4SF4, SELENOP, CCN1, KRT7, ANXA2, ANXA4, CLDN4, KRT19, SPP1, KRT18, KRT8, DEFB1, DCDC2, VTN, TM4SF1, CLDN1, ALB, CST3, CD24, AGT, MMP7, HSPA1A, JUN, TACSTD2, TNFRSF12A, CHST4, CLDN10, CLU, RHOB, CLDN7, FOS, APCS, EGR1

Column: 12672_2025_3481_MOESM2_ESM.xlsx-Table_S1-Unnamed_18
Genes (19): IL7R, BTG1, CCL5, SARAF, MT1X, IFITM1, HSPA8, MT2A, MT1E, DNAJA1, CST7, H3-3B, JUNB, DUSP2, TUBA4A, ZFP36L2, CD3E, CXCR4, TSC22D3

Column: 12672_2025_3481_MOESM2_ESM.xlsx-Table_S1-Unnamed_19
Genes (37): SLC40A1, FCER1G, PSAP, IL33R, FCGRT, C1QA, FTH1, CDKN1A, VIM, MT2A, TPSAB1, CD68, SELENOP, CTSB, CD5L, SLC18A2, NFKBIA, TPSB2, CD69, CST3, C1QB, HSPA1A, FGL2, TYROBP, SAT1, FTL, CAPG, RHEX, GLUL, AREG, CPA3, C1QC, MARCO, VWA5A, KIT, HDC, HBB

Column: 12672_2025_3481_MOESM2_ESM.xlsx-Table_S1-Unnamed_20
Genes (38): TAGLN, ID3, DSTN, CSRP1, THY1, TPM1, IFITM3, LGALS1, ACTA2, GSN, RGS5, COL4A2, BGN, SELENOM, CRIP2, COL6A2, TPM4, SOD3, SPARCL1, COL4A1, IGFBP7, MT2A, COL3A1, CALD1, TPM2, TIMP1, VIM, COL1A1, DCN, TIMP3, MYL9, COL1A2, IGFBP4, SERPING1, MGP, PPP1R14A, FN1, SPARC

Column: 12672_2025_3481_MOESM2_ESM.xlsx-Table_S1-Unnamed_21
Genes (38): FABP1, APOC1, FGA, APCS, ADH4, ANG, ORM2, ADH1B, ADH1C, MT1E, HP, MT1X, NNMT, ORM1, APOA1, MT1G, AZGP1, SERPINA1, VTN, APOC3, APOA2, APOH, FGG, MT2A, SELENOP, DCXR, GSTA1, CLU, TF, CYP2E1, RBP4, HPX, APOE, ALB, AMBP, FGB, TTR, MGST1

Column: 12672_2025_3481_MOESM2_ESM.xlsx-Table_S1-Unnamed_22
Genes (19): CTSW, ZFP36L2, JAK1, RPS4Y1, LTB, KLRB1, IFITM2, TSC22D3, CD7, RPL34, TNFAIP3, PNRC1, RPL3, DAZAP2, KIT, IL7R, BTG1, SLC2A3, FXYD5

Column: 12672_2025_3481_MOESM2_ESM.xlsx-Table_S1-Unnamed_23
Genes (13): APOC1, GHITM, RPAIN, FGG, APOA2, SERPINA1, FABP1, UQCRQ, ANKRD12, VTN, GBP5, APOA1, TTR

Column: 12672_2025_3481_MOESM2_ESM.xlsx-Table_S2-Unnamed_5
Genes (202): PTTG1, LRG1, FKBP5, MAP1LC3A, TXN, EIF3H, LBP, EGR1, CHCHD2, ITIH1, FABP1, HLA-DMA, UBE2C, SAT1, LPIN2, ORM2, TTC39C, SQSTM1, ADH1B, SLC19A2, NPW, TIMP1, ZFP36L1, HPGD, ALDH1A1, GADD45G, GABARAP, NNMT, APOA2, HPR, PDIA6, GHITM, UFC1, CEBPB, PPP1R15A, NDUFS2, MRPL24, SORBS2, SDS, PSMB4, HSPA1A, JUN, ADI1, MT-ND3, IGFBP1, RPS25, CEBPD, AKR1C2, NAXE, ASS1, FGB, RASD1, NR4A1, MT-ND4, GADD45B, ZFAND5, MT-CYB, FOS, FMO5, PPP1R16A, APOE, SNRPN, TSTD1, EFR3A, ENPP2, SERPINC1, RAD21, FGA, UPK3A, FGG, CRP, F10, PRDX3, ARG1, HGD, IGFBP2, PHLDA2, DERL1, HSPA1B, CYP2C9, FTH1, SQLE, JUNB, SELENOP, CD74, CCNB1, NQO1, DUSP1, INSIG1, PNRC1, LTAP1, ATF3, EIF1, CYB5A, TSC22D3, TF, EFNA1, GLYCTK, ORM1, RORC, TDO2, IL6R, HLA-DRA, IFITM2, NDUFB10, ATP1B1, A2M, CFB, HAAO, APOA1, SLC22A7, CITED2, CLU, TAT, SEPHS2, PDK4, HLA-DRB1, ANGPTL4, SPINK1, DHPS, RBP4, GRINA, ACSL4, LCN2, POR, BTG2, DPM3, LGALS3BP, GGH, IER2, MT-ND5, TSKU, ALKBH7, PRRC2C, CMBL, LURAP1L, PPDPF, F2, RPL30, BNIP3, NR1I3, PAH, GPX2, MRPL13, MPC2, SDHC, PTP4A1, SAT2, GSTA1, PTGR1, ERRFI1, RHOB, PPIB, ELL2, BCHE, SPSB3, IGSF8, C3, BHMT, BAAT, A1BG, LAMP1, FTL, ZFP36, PDZK1, PRDX6, IRS2, SMPDL3A, FBP1, RAB20, MT-ND2, CYP3A5, MGST3, ATP5F1D, MT-ND1, EPHX1, TM4SF5, G6PC1, TMSB10, PHPT1, EDF1, RPS4Y1, SERPINA1, PCK1, CXCL2, SLC40A1, ALDH1L1, AKAP12, MAL2, CDO1, HPX, FGL1, MCL1, NDUFB9, KLF6, CYC1, SULT2A1, TMSB4X, CPS1, ADH1C, DCXR, BCAM

Column: 12672_2025_3481_MOESM2_ESM.xlsx-Table_S3-Unnamed_5
Genes (174): SPATC1, TTC16, DNAJB1, TPPP2, MEIOB, C4BPA, PPDPF, KCNIP1, NNT, APOB, CLPTM1L, SPP1, ATP5F1D, NQO1, SERPINA1, FTH1, ITGB3, FGG, CCDC85A, EPHX1, COL4A3, MGAT4C, UGT2B4, MGST1, KDELR2, ARG1, RGS5, CES1, HMOX1, SF3B6, TTR, ST3GAL3, UQCRQ, FGF9, MT-CO2, IFI27, HSPE1, VPS4B, ID1, AKR1C3, APOH, ZNF470, ITM2A, MMP7, FMO5, CYB5A, IGL, PODXL, KIF25, MAN1A2, MUC5B, CNTN1, APOC2, CLDN5, JAKMIP3, KLLN, PKNOX2, DEFB1, GPX2, COL6A6, ATF3, CD99, TYW1B, NADK2, ASXL3, SPINK1, CPB2, NTRK3, PAH, TOB1, FTL, SLC3A1, COXFA4L3, PCCB, CPB1, CA4, MT-ATP6, GRIN2C, MACROD2, HSPA9, SLFN13, SULT2B1, S100A1, PJVK, CSMD2, UBE2U, ARHGAP8, TF, TLCD4, PLVAP, CDK5R1, TDRD6, HSPA1A, FGA, GNPAT, FN1, EFNA1, SAA1, MACROH2A2, BIRC3, BTG2, C17orf100, RIPPLY1, APOE, HP, RPGRIP1, SLURP2, TXN, AKR1B10, MT-ND3, SERPINC1, ECHS1, HSD17B2, CCT3, CYP3A5, SULT2A1, UBAC1, ELF3, C4B, CELF5, APCS, ZBED11, REG1A, NOTCH3, LGALS4, CLU, PDZD2, SAA2, PRAP1, PCK1, NT5C, PPP4C, MT-CO1, PCSK6, APOC1, CYP2C8, NPB, XAGE3, KNG1, LMNTD2, LCN2, PTPN5, SYCP3, GOLGA6L9, TFF2, GDF15, PSMB4, UPK3A, PRR15L, ZG16, MTBP, RPL4, MT-ND1, SLC24A4, ITM2B, IL20RB, DUOXA2, POLR2K, IGFBP1, PPP1R3C, SEPHS2, EIF1, VIP, BHMT, MPC2, PFDN2, RPL17, CHIT1, BICDL2, ALDH1A1, FABP1, ADH1B, SLPI, ALDH4A1
